Paper: PMC7438483
Gene lists read by software from the paper's tables and supplementary files (Rummagene). Names were converted to human gene symbols, whatever the organism studied; row order is not kept.

Column: 41598_2020_Article_70725.nxml--Unnamed_0
Caption: EUR, SAS, and IR in comparison with the global population. Based on our results, **1**  Top four genes carrying the highest number of enriched and depleted T2D-associated SNPs in various populationsGene28SLC16A11CDKN2BSLC16A1332IGF2BP2CDKN1C
Genes (5): CDKAL1, CDKN1C, SLC16A11, TCF7L2, TECRL

Column: 41598_2020_Article_70725.nxml--EUR
Genes (6): CDKAL1, CDKN1C, HLA-DQA2, SLC16A11, SLC16A13, TCF7L2

Column: 41598_2020_Article_70725.nxml--EAS
Genes (5): CDKAL1, CDKN1C, SLC16A11, SLC16A13, TECRL

Column: 41598_2020_Article_70725.nxml--Unnamed_8
Genes (5): CDKAL1, CDKN1C, IGF2BP2, SLC16A11, SLC16A13

Column: 41598_2020_Article_70725.nxml--Unnamed_10
Genes (5): CDKN1C, CDKN2B, IGF2BP2, SLC16A11, SLC16A13

Column: 41598_2020_70725_MOESM1_ESM.xlsx-T2D-SNPs-Unnamed_9
Caption: A total of 2,302 T2D-associated SNPs with the genome-wide p-value threshold of 5 × **1**  Supplementary file1
Genes (116): ABCB9, ABCC8, ADCY5, ANK1, ANKDD1B, APOC1, APOE, ARAP1, ARL15, ASCC2, ASCL2, ATF6B, BCAR1, BPTF, BTNL2, C12orf43, CCDC121, CCHCR1, CCND2, CDK2AP1, CDKAL1, CDKN2B, CENPW, CEP68, CMIP, COBLL1, CTRB1, CTRB2, DGAT1, ERBB4, FCHSD2, FTO, GCK, GCKR, GLIS3, GPSM1, HHEX, HLA-DQA1, HLA-DQB1, HLA-DRA, HLA-DRB1, HMG20A, HMGA2, HNF1A, HNF4A, HORMAD2, HSD17B12, HSF1, IDE, IGF2BP2, JAZF1, KCNJ11, KCNQ1, KIF11, KMT5A, LAMA3, LPL, LUZP2, MACF1, MAN2A2, MANSC4, MRPS35, MTMR3, MTNR1B, NCAN, NEGR1, NOTCH4, NRXN3, NUCB2, OASL, PABPC4, PAM, PAX4, PEPD, PITPNM2, PLEKHA1, PNPLA3, POC5, POU5F1, PPARG, PPIP5K2, PPP2R2C, PROX1, PRRC2A, PRRT1, PSMC3IP, PSORS1C2, PTPN9, RCCD1, RNF5, RREB1, SLC16A11, SLC16A13, SLC30A8, SPRED2, SSR1, STARD10, SUGP1, SYN2, TCF19, TCF7L2, TFAP2B, TH, THADA, TIMP4, TLE1, TM6SF2, TOMM40, UBE2E2, WFS1, WSCD2, YKT6, ZC3H11B, ZMIZ1, ZNF512, ZZEF1
